Source: Rummagene, which extracts columns of genes from supplementary tables. Genes are given as human symbols even where the study used another organism, and not in the table's order.

Genes (6): IFNA1, IL10, IL2, IL4, IL6, TNF
Column: 12967_2024_4901_MOESM1_ESM.docx-4-Correlation

Paper: PMC10905911
